Gene lists read by software from the paper's tables and supplementary files (Rummagene). Names were converted to human gene symbols, whatever the organism studied; row order is not kept.

Genes (1017): A1BG, ABCA1, ABCA13, ABHD18, ABL2, ACSF2, ACSM6, ACVR2A, ADAD1, ADAM28, ADAM29, ADAMTS2, ADAMTS9, ADAMTSL4, ADARB2, ADCK2, ADCK5, ADD3, ADGRF5, AFG2B, AGBL3, AGTR1, AK5, AKAP19, AKAP9, AKNA, ALDH18A1, ALDH1A1, ALPK3, AMER1, AMER3, ANKRD13A, ANKRD26, ANKRD49, ANO1, ANTXR2, AP3B1, APBA2, APC, APOC4, ARAF, ARAP3, ARFGAP3, ARHGAP22, ARHGAP5, ARHGEF10, ARHGEF39, ARID1A, ARID1B, ARMC9, ARSA, ARSJ, ARVCF, ASAP1, ASCC3, ASH1L, ASPM, ASTE1, ASXL1, ATAD5, ATF2, ATF7IP, ATL3, ATM, ATOSB, ATOX1, ATP10A, ATP11A, ATP12A, ATP2B1, ATP2C1, ATP5PB, ATP6V1A, ATP8B3, ATXN1, ATXN1L, ATXN3, ATXN7, AUP1, AVL9, B3GALT6, B4GALNT1, B4GALNT4, BAGE5, BAX, BBOF1, BCDIN3D, BCL10, BCL11B, BEND3, BEST1, BET1, BICC1, BICRA, BICRAL, BKGD, BLTP3A, BMPER, BMPR2, BPI, BPTF, BRI3BP, BRWD1, BTF3, BTRC, BZW1, C1RL, C1S, C4orf36, C6orf89, C9orf85, CA1, CA9, CACHD1, CACNA1D, CACNA2D1, CALHM5, CAMK1D, CAMKK2, CAMSAP2, CAPN9, CASP5, CBX5, CCAR2, CCDC127, CCDC148, CCDC15, CCDC150, CCDC152, CCDC158, CCDC160, CCDC175, CCDC178, CCDC66, CCDC7, CCDC73, CCDC88A, CCDC88B, CCDC9, CCNC, CCNG1, CD209, CD320, CD3G, CD58, CDC20, CDC42BPA, CDH26, CDK8, CDK9, CDPF1, CDS1, CECR2, CENPA, CENPC, CEP126, CEP164, CEP350, CEP57, CEP89, CEPT1, CFAP20DC, CFAP69, CFAP97, CHAD, CHD2, CHD4, CHD7, CHD8, CHD9, CHRM3, CHRM4, CHST12, CIC, CIRBP, CKMT1A, CLCA4, CLEC4A, CLOCK, CMSS1, CMYA5, CNOT1, CNOT2, CNPY3, CNTLN, COL1A2, COL21A1, COL27A1, COL5A1, COL8A1, COL9A2, COLGALT2, COX6C, CPEB2, CPSF1, CPXM1, CR1, CR2, CRAMP1, CRB2, CRPPA, CRTC1, CRYBG2, CSNK1A1, CSNK1G1, CSNK2A2, CSTF3, CTNNA2, CTNND2, CTSA, CUBN, CWF19L2, CXXC4, CYB5R2, CYLC1, CYREN, DAB2IP, DAZAP1, DCAF1, DDI2, DDX10, DDX60L, DEFB118, DEFB135, DENND1C, DENND4C, DENR, DEPDC4, DEXI, DHRS9, DHX32, DHX34, DHX36, DIDO1, DIP2B, DLC1, DLGAP3, DMAC2L, DNAH12, DNAH14, DNAH17, DNAH2, DNAH6, DNAI4, DNAJC5B, DNM3, DOCK10, DOCK3, DOCK5, DPF3, DPY19L3, DRAXIN, DRC4, DSTN, DSTYK, DTNB, DTX4, DUSP19, DUSP8, DYNC2I2, EAF2, EBPL, EDARADD, EEF1D, EIF2A, EIF2AK2, EIF2B3, EIF3B, EIF3J, EIF4E, ELAVL3, ELK3, ELL2, ELOA, EML4, EML6, ENGASE, ENPP3, ENTPD3, EP300, EP400, EPB41L4B, EPDR1, EPHA10, EPHA2, EPHB6, EPHX3, EPN2, ERAS, ERLIN1, ERV3-1, ESF1, ESRRB, ETFDH, EWSR1, EXD3, EXO5, EXOSC10, EXT1, EYS, EZH1, F8, FADS6, FAM111B, FAM149A, FAM153A, FAM178B, FAM184B, FAM193A, FAM221A, FAM241A, FAM3B, FAM9A, FANCM, FARP1, FBRSL1, FBXO11, FBXO21, FBXO46, FCER1A, FCGR2B, FIGN, FIGNL1, FILIP1L, FKBP1B, FLI1, FMNL2, FMNL3, FMO4, FNDC3B, FNIP1, FOCAD, FOXD2, FOXJ3, FOXP1, FRAS1, FRMD4A, FRMD4B, FRMD6, FSCN3, FUBP3, FYRD1, G0S2, G2E3, G3BP1, G3BP2, GABRB1, GABRG2, GABRR3, GAS2L2, GAS6, GATAD2A, GCSAML, GFM2, GFRA4, GGA3, GGT1, GHRL, GK5, GLP2R, GLYCTK, GLYR1, GNAQ, GNGT1, GNPTAB, GOLGA2, GOLGA6L4, GPHRA, GPR19, GRIK2, GRIK5, GRIN2C, GRIN3B, GRK4, GTPBP8, H1-8, H3-5, H4C16, HAND2, HCAR1, HCN1, HCN2, HCRTR2, HDAC2, HDAC9, HEATR3, HEXB, HIC1, HIVEP1, HMG20B, HMGXB4, HMMR, HNRNPR, HOMEZ, HOXC10, HOXD11, HOXD8, HRNR, HS2ST1, HSD17B12, HSPB8, HTR4, HYAL3, ICA1, ICAM3, IDO2, IFNAR2, IFNGR2, IFT52, IGF2R, IGSF10, IGSF9, IL11, IL17RB, IL23R, IL40, IMMP1L, ING2, INPPL1, INTS1, IPO11, IPPK, IQGAP2, IRS2, JAK1, JCAD, JMJD1C, JUND, KALRN, KANK1, KANSL1, KAT5, KBTBD3, KCNH7, KCNMB2, KCNN2, KCNN3, KDM2A, KDM4C, KDM6B, KIAA0586, KIF14, KIF18A, KIF26B, KIF2A, KIF5C, KIRREL2, KLHL36, KLHL9, KLRK1, KMO, KRI1, KRT3, KRTAP25-1, KYAT3, LACTB2, LARP7, LCMT1, LDLRAP1, LGMN, LHFPL6, LHX9, LILRA4, LIMA1, LIMCH1, LIX1L, LMAN1, LMNTD1, LOXL2, LPA, LPP, LRCH1, LRGUK, LRIG3, LRP1B, LRPPRC, LRRC23, LRRC7, LRRC75B, LRRIQ3, LRRK2, LRWD1, LSAMP, LSM11, LSM3, LTN1, LUC7L3, LY75, MACC1, MACO1, MAFK, MAML3, MAOA, MAP9, MAPK10, MAPRE3, MARCHF10, MARCHF8, MARCHF9, MARCKS, MBD6, MBP, MCM4, MCOLN1, MDK, MECOM, MEGF8, MEOX2, MEST, METTL14, MFSD2B, MIA2, MIB1, MICAL2, MICOS13, MIDEAS, MINAR1, MIS18BP1, MKLN1, MLH3, MLIP, MLLT10, MMP13, MMP9, MNMIP1, MNS1, MNX1, MPZL3, MR1, MRE11, MRGPRF, MRPS22, MSH3, MSH6, MSTN, MT1A, MTA2, MTCL2, MTHFD2L, MTMR3, MTR, MTRF1, MXRA8, MYBPC1, MYH7, MYL1, MYO15B, MYO3B, MYOZ1, N4BP2L2, NACAD, NALF1, NANOGP8, NAP1L2, NBEAL1, NBN, NCOA5, NDEL1, NDUFA12, NDUFB2, NEB, NEK8, NEURL1B, NEUROD6, NFASC, NFATC2IP, NFE2L3, NHLRC2, NIBAN2, NIPBL, NIPSNAP3B, NLRC5, NLRP6, NMI, NOL4L, NOL8, NOP58, NOTCH1, NOTCH3, NPAS3, NPC1, NPHP3, NPHS1, NPHS2, NPRL2, NR4A1, NR4A2, NR4A3, NRDC, NRSN2, NSD1, NTRK3, NUDT7, NUP107, NUP153, NUP188, OFD1, OGA, OPTN, OR2A4, OR4D9, OR4M2, OR4N5, OR5H1, OR6C76, OR6P1, OR8B2, OSBPL1A, OSGEPL1, OSTM1, OTX2, OVGP1, P4HA2, PABPC4, PANK3, PAPPA2, PARN, PASK, PAX8, PCDH1, PCDH10, PCNX2, PCSK5, PCSK7, PCYT1A, PDE4D, PDZD7, PEBP4, PGAP6, PHACTR1, PHACTR4, PHF20, PHLPP1, PHOX2B, PHRF1, PI4K2B, PIGB, PIGC, PIGO, PIK3C2G, PIK3R1, PIK3R2, PILRB, PLAAT1, PLAAT4, PLCB1, PLCB3, PLCL1, PLEKHB2, PLOD3, PLXNA3, PLXNB3, PMEPA1, PNPLA7, PNPLA8, POC1B, POLG, POLN, POLQ, POTEE, POU5F1B, POU6F1, PPIG, PPIP5K1, PPM1L, PPP1R12C, PPP1R9A, PPP2R2A, PPP2R2C, PPP2R3C, PPP2R5E, PQBP1, PRB4, PRDM1, PRDM12, PRDM2, PRDM8, PREX2, PRICKLE4, PRIM2, PRKAG2, PROK2, PROKR1, PRRC2C, PRRG1, PRRT1, PRRT2, PRSS37, PSMG4, PTCD2, PTEN, PTPN1, PTPN14, PTPRG, PTPRJ, PTPRT, PYGO1, PYROXD2, R3HDM2, RAB11B, RAB3GAP2, RAB42, RABGAP1, RAD50, RAD51B, RAI1, RALGAPA1, RALGAPA2, RAPGEF2, RASA1, RASA3, RAX2, RBM25, RBM28, RBM45, RBM5, RBM6, RBMX, RBMXL1, RC3H2, RECQL, RELCH, REV3L, RFC3, RFX2, RGPD1, RHOF, RHOT1, RMP64, RNF128, RNF149, RNF31, RNPC3, ROBO2, ROR1, RPL22, RPL37, RPRD2, RRP8, RSF1, RSPO3, RSRP1, RTN3, RTN4RL2, RUNX1T1, RUNX3, RXFP2, RYR3, SACK1A, SACK1D, SACK1H, SAFB2, SAMD3, SAMD4A, SAMD5, SAMM50, SAMSN1, SANBR, SCAF8, SCG5, SCLT1, SCMH1, SCN11A, SCN7A, SCRN2, SDK1, SEC24D, SEC31A, SEMA6B, SENP1, SERF2, SERINC4, SERP1, SERPINB2, SERPINE1, SETD1B, SETD2, SETX, SF3B3, SH2D6, SH3RF1, SHPRH, SIGLEC1, SINHCAF, SKIDA1, SKOR1, SLC12A1, SLC12A4, SLC15A1, SLC16A13, SLC23A2, SLC24A5, SLC25A15, SLC25A37, SLC25A51, SLC26A8, SLC26A9, SLC27A3, SLC2A11, SLC33A1, SLC35F5, SLC35G1, SLC37A3, SLC39A10, SLC39A12, SLC3A2, SLC45A1, SLC4A10, SLC4A3, SLC60A2, SLC6A2, SLC71A1, SLC7A10, SLFN12L, SLFNL1, SMAP1, SMC5, SMIM11, SMOX, SNRPD3, SNX21, SOBP, SOST, SP110, SP140, SP140L, SPATA2L, SPATA31A1, SPATA45, SPATS2, SPDYE5, SPICE1, SPINDOC, SPON2, SPRY2, SRCAP, SRCIN1, SRD5A3, SRFBP1, SRGAP1, SRGAP3, SRP14, SRP9, SRPK3, ST18, STAB1, STAMBPL1, STK31, STX2, SULF1, SULT1B1, SULT6B1, SVIL, SYCP1, SYCP2, SYNE2, SYNPO, SYT15, SYT4, SYTL2, TAB1, TAF1, TAF12, TAF1B, TAF1C, TANC1, TANGO6, TASOR, TBC1D10A, TBC1D12, TBC1D23, TCEANC, TCEANC2, TCERG1, TCF25, TCF7L2, TCP11L1, TCTN2, TES, TEX11, TEX264, TEX9, TFAM, TFDP1, THAP6, THYN1, TJP2, TLN2, TMEM121, TMEM132A, TMEM184A, TMEM50B, TMEM63C, TMEM92, TMIE, TMPO, TMPRSS11F, TNFAIP6, TNRC18, TNS1, TOP3A, TOP3B, TOR1B, TPMT, TPST1, TRA2A, TRAF3IP2, TRAPPC3L, TRIM13, TRMT10C, TRPC3, TSC22D2, TSHZ3, TSLIG3C, TSLP, TTC21A, TTC28, TTK, TTN, TUT7, TVP23A, TXLNB, TXNRD2, UBASH3B, UBE2E3, UBE2Q1, UBE3B, UBN2, UCHL5, UGCG, UGGT1, UGGT2, UNC79, UPF3A, UPF3B, UROD, UROS, USF3, USO1, USP1, USP10, USP35, USP40, USP48, UVRAG, VCAN, VCP, VCPIP1, VEPH1, VEZT, VIRMA, VPS13B, VPS13C, VRK2, VTI1A, VWA3B, VWCE, WASF3, WBP1L, WDPCP, WDR1, WDR87, WDTC1, WNK1, WNT1, WNT16, WRAP73, XPA, XPOT, ZBTB20, ZBTB21, ZBTB35, ZBTB4, ZC3H12B, ZC3H18, ZDHHC21, ZFHX4, ZFP28, ZFP37, ZFP69B, ZFYVE21, ZKSCAN4, ZMIZ2, ZMPSTE24, ZMYM5, ZMYND8, ZNF106, ZNF117, ZNF135, ZNF236, ZNF253, ZNF283, ZNF292, ZNF30, ZNF346, ZNF384, ZNF418, ZNF420, ZNF462, ZNF469, ZNF483, ZNF513, ZNF518A, ZNF524, ZNF570, ZNF585A, ZNF618, ZNF628, ZNF66, ZNF681, ZNF704, ZNF705A, ZNF714, ZNF782, ZNF808, ZNF831, ZNHIT1
Column: supp_mdw060_mdw060supp_table2.xlsx-Biopsy_SVs_-_Genome-hugo
Caption: Supplementary Data

Genes (1025): A1BG, ABCA1, ABCA13, ABHD18, ABL2, ACSF2, ACSM6, ACVR2A, ADAD1, ADAM28, ADAM29, ADAMTS2, ADAMTS9, ADAMTSL4, ADARB2, ADCK2, ADCK5, ADD3, ADGRF5, AFG2B, AGBL3, AGTR1, AK5, AKAP19, AKAP9, AKNA, ALDH18A1, ALDH1A1, ALPK3, AMER1, AMER3, ANKRD13A, ANKRD26, ANKRD49, ANO1, ANTXR2, AP3B1, APBA2, APC, ARAF, ARAP3, ARFGAP3, ARHGAP22, ARHGAP44, ARHGAP5, ARHGEF10, ARHGEF39, ARID1A, ARID1B, ARMC9, ARSA, ARSJ, ARVCF, ASAP1, ASCC3, ASH1L, ASPM, ASTE1, ASXL1, ATAD5, ATF2, ATF7IP, ATL3, ATM, ATOSB, ATOX1, ATP10A, ATP11A, ATP12A, ATP2B1, ATP2C1, ATP5PB, ATP6V1A, ATP8B3, ATXN1, ATXN1L, ATXN3, ATXN7, AUP1, AVL9, B3GALT6, B4GALNT1, B4GALNT4, BAG6, BAX, BBOF1, BCDIN3D, BCL10, BCL11B, BEND3, BEST1, BET1, BICC1, BICRA, BICRAL, BKGD, BLTP3A, BMPER, BMPR2, BPI, BPTF, BRI3BP, BRWD1, BTF3, BTRC, BZW1, C1RL, C1S, C3orf80, C4orf36, C6orf89, C9orf85, CA1, CA9, CACHD1, CACNA1D, CACNA2D1, CALHM5, CAMK1D, CAMKK2, CAMSAP2, CAPN9, CASP5, CBX5, CCAR2, CCDC127, CCDC148, CCDC15, CCDC150, CCDC152, CCDC158, CCDC160, CCDC175, CCDC178, CCDC180, CCDC66, CCDC7, CCDC73, CCDC88A, CCDC88B, CCDC9, CCNC, CCNG1, CD209, CD320, CD3G, CD58, CDC20, CDC42BPA, CDH26, CDK8, CDK9, CDPF1, CDS1, CECR2, CENPA, CENPC, CEP126, CEP164, CEP350, CEP57, CEP89, CEPT1, CFAP20DC, CFAP69, CFAP97, CHAD, CHD2, CHD4, CHD7, CHD8, CHD9, CHRM3, CHRM4, CHST12, CIC, CIRBP, CKMT1A, CLCA4, CLEC4A, CLOCK, CMSS1, CMYA5, CNOT1, CNOT2, CNPY3, CNTLN, COL1A2, COL21A1, COL27A1, COL5A1, COL8A1, COL9A2, COLGALT2, COX6C, CPEB2, CPSF1, CPXM1, CR1, CR2, CRAMP1, CRB2, CRPPA, CRTC1, CRYBG2, CSNK1A1, CSNK1G1, CSNK2A2, CSTF3, CTNNA2, CTNND2, CTSA, CUBN, CWF19L2, CXXC4, CYB5R2, CYLC1, CYREN, DAB2IP, DAZAP1, DCAF1, DDI2, DDX10, DDX60L, DEFB118, DEFB135, DENND1C, DENND4C, DENR, DEPDC4, DEXI, DHRS9, DHX32, DHX34, DHX36, DIDO1, DIP2B, DLC1, DLGAP3, DMAC2L, DNAH12, DNAH14, DNAH17, DNAH2, DNAH6, DNAI4, DNAJC5B, DNM3, DOCK10, DOCK3, DOCK5, DPF3, DPY19L3, DRAXIN, DRC4, DSTN, DSTYK, DTNB, DTX4, DUSP19, DUSP8, DYNC2I2, EAF2, EBPL, EDARADD, EEF1D, EIF2A, EIF2AK2, EIF2B3, EIF3B, EIF3J, EIF4E, ELAVL3, ELK3, ELL2, ELOA, EML4, EML6, ENGASE, ENPP3, ENTPD3, EP300, EP400, EPB41L4B, EPDR1, EPHA10, EPHA2, EPHB6, EPHX3, EPN2, ERAS, ERLIN1, ERV3-1, ESF1, ESRRB, ETFDH, EWSR1, EXD3, EXO5, EXOSC10, EXT1, EYS, EZH1, F8, FADS6, FAM111B, FAM149A, FAM178B, FAM184B, FAM193A, FAM221A, FAM241A, FAM3B, FAM9A, FANCM, FARP1, FBRSL1, FBXO11, FBXO21, FBXO46, FCER1A, FCGR2B, FIGN, FIGNL1, FILIP1L, FKBP1B, FLI1, FMNL2, FMNL3, FMO4, FNDC3B, FNIP1, FOCAD, FOXD2, FOXJ3, FOXP1, FRAS1, FRMD4A, FRMD4B, FRMD6, FSCN3, FUBP3, FYRD1, G0S2, G2E3, G3BP1, G3BP2, GABRB1, GABRG2, GABRR3, GAS6, GATAD2A, GCSAML, GFM2, GFRA4, GGA3, GGT1, GHRL, GK5, GLP2R, GLYCTK, GLYR1, GNAQ, GNGT1, GNPTAB, GOLGA2, GOLGA6L4, GPHRA, GPR19, GRIK2, GRIK5, GRIN2C, GRIN3B, GRK4, GTPBP8, H1-8, H3-5, H4C16, HAND2, HCAR1, HCN1, HCN2, HCRTR2, HDAC2, HDAC9, HEATR3, HEXB, HIC1, HIVEP1, HMG20B, HMGXB4, HMMR, HNRNPR, HOXC10, HOXD11, HOXD8, HRNR, HS2ST1, HSD17B12, HSPB8, HTR4, HYAL3, ICA1, ICAM3, IDO2, IFNAR2, IFNAR2-IL10RB, IFNGR2, IFT52, IGF2R, IGSF10, IGSF9, IL11, IL17RB, IL23R, IL40, IMMP1L, ING2, INPPL1, INTS1, IPO11, IPPK, IQGAP2, IRS2, JAK1, JCAD, JMJD1C, JUND, KALRN, KANK1, KANSL1, KAT5, KBTBD3, KCNH7, KCNMB2, KCNN2, KCNN3, KDM2A, KDM4C, KDM6B, KIAA0586, KIAA2012, KIF14, KIF18A, KIF26B, KIF2A, KIF5C, KIRREL2, KLHL36, KLHL9, KLRK1, KMO, KMT2C, KRI1, KRT3, KRTAP25-1, KYAT3, LACTB2, LARP7, LCMT1, LDLRAP1, LGMN, LHFPL6, LHX9, LILRA4, LIMA1, LIMCH1, LMAN1, LMNTD1, LOXL2, LPA, LPP, LRCH1, LRGUK, LRIG3, LRP1B, LRPPRC, LRRC23, LRRC7, LRRC74B, LRRC75B, LRRIQ3, LRRK2, LRWD1, LSAMP, LSM11, LSM3, LTN1, LUC7L3, LY75, LY75-CD302, MACC1, MACO1, MAFK, MAML3, MAOA, MAP9, MAPK10, MAPRE3, MARCHF10, MARCHF8, MARCHF9, MAS1L, MBD6, MBP, MCM4, MCOLN1, MDK, MECOM, MEGF8, MEOX2, MEST, METTL14, MFSD2B, MIA2, MIB1, MICOS13, MIDEAS, MINAR1, MIS18BP1, MKLN1, MLH3, MLIP, MLLT10, MMP13, MMP9, MNMIP1, MNS1, MNX1, MPZL3, MR1, MRE11, MRGPRF, MRPS22, MSH3, MSH6, MSTN, MT1A, MTA2, MTCL2, MTHFD2L, MTMR3, MTR, MTRF1, MXRA8, MYBPC1, MYH7, MYL1, MYO3B, MYOZ1, N4BP2L2, NAA80, NACAD, NALF1, NAP1L2, NBEAL1, NBN, NCOA5, NDEL1, NDUFA12, NDUFB2, NEB, NEK8, NELFE, NEURL1B, NEUROD6, NFASC, NFATC2IP, NFE2L3, NHLRC2, NIBAN2, NIM1K, NIPBL, NIPSNAP3B, NLRC5, NLRP6, NMI, NOL4L, NOL8, NOP58, NOTCH1, NOTCH3, NPAS3, NPC1, NPHP3, NPHS1, NPHS2, NPRL2, NR4A1, NR4A2, NR4A3, NRDC, NRSN2, NSD1, NTRK3, NUDT7, NUP107, NUP153, NUP188, OFD1, OGA, OPTN, OR2A4, OR4D9, OR4M2B, OR4N5, OR5H1, OR6C76, OR6P1, OSBPL1A, OSGEPL1, OSTM1, OTX2, OVGP1, P4HA2, PABPC4, PANK3, PAPPA2, PARN, PASK, PAX8, PCDH1, PCDH10, PCNX2, PCSK5, PCSK7, PCYT1A, PDE4D, PDZD7, PEBP4, PGAP6, PHACTR1, PHACTR4, PHF20, PHLPP1, PHOX2B, PHRF1, PI4K2B, PIGB, PIGC, PIGO, PIK3C2G, PIK3R1, PIK3R2, PILRB, PLAAT1, PLAAT4, PLCB1, PLCB3, PLCL1, PLEKHB2, PLOD3, PLXNA3, PLXNB3, PMEPA1, PNPLA7, PNPLA8, POC1B, POLG, POLN, POLQ, POU5F1B, POU6F1, PPIG, PPIP5K1, PPM1L, PPP1R12C, PPP1R9A, PPP2R2A, PPP2R2C, PPP2R3C, PPP2R5E, PQBP1, PRB4, PRDM1, PRDM12, PRDM2, PRDM8, PREX2, PRIM2, PRKAG2, PROK2, PROKR1, PRRC2C, PRRG1, PRRT1, PRRT2, PRSS37, PSMG4, PTCD2, PTEN, PTPN1, PTPN14, PTPRG, PTPRJ, PTPRT, PYGO1, PYROXD2, R3HDM2, RAB11B, RAB3GAP2, RAB42, RABGAP1, RAD50, RAD51B, RAI1, RALGAPA1, RALGAPA2, RAPGEF2, RASA1, RASA3, RAX2, RBM25, RBM28, RBM45, RBM5, RBM6, RBMX, RBMXL1, RC3H2, RECQL, RELCH, REV3L, RFC3, RFX2, RGPD1, RHOF, RHOT1, RING1, RMP64, RNF128, RNF149, RNF31, RNPC3, ROBO2, ROR1, RPL22, RPL37, RPRD2, RRP8, RSF1, RSPO3, RSRP1, RTN3, RTN4RL2, RUNX1T1, RUNX3, RXFP2, RYR3, SACK1A, SACK1D, SACK1H, SAFB2, SAMD3, SAMD4A, SAMD5, SAMM50, SAMSN1, SANBR, SARS1, SCAF8, SCG5, SCLT1, SCMH1, SCN11A, SCN7A, SCRN2, SDK1, SEC24D, SEC31A, SEMA6B, SENP1, SERF2, SERINC4, SERP1, SERPINB2, SERPINE1, SETD1B, SETD2, SETX, SF3B3, SH2D6, SH3RF1, SHPRH, SIGLEC1, SINHCAF, SKIDA1, SKOR1, SLC12A1, SLC12A4, SLC15A1, SLC16A13, SLC23A2, SLC24A5, SLC25A15, SLC25A37, SLC25A51, SLC26A8, SLC26A9, SLC27A3, SLC2A11, SLC33A1, SLC35F5, SLC35G1, SLC37A3, SLC39A10, SLC39A12, SLC3A2, SLC45A1, SLC4A10, SLC4A3, SLC51A, SLC60A2, SLC6A2, SLC71A1, SLC7A10, SLFN12L, SLFNL1, SMAP1, SMC5, SMIM11, SMOX, SNRPD3, SNX21, SOBP, SOST, SP110, SP140, SP140L, SPATA2L, SPATA31A1, SPATA31D1, SPATA45, SPATS2, SPDYE1, SPICE1, SPINDOC, SPON2, SPRY2, SRCAP, SRD5A3, SRFBP1, SRGAP1, SRGAP3, SRP14, SRP9, SRPK3, ST18, STAB1, STAMBPL1, STK31, STRC, STX2, SULF1, SULT1B1, SULT6B1, SVIL, SYCP1, SYCP2, SYNE2, SYNPO, SYT15, SYT4, SYTL2, TAB1, TAF1, TAF12, TAF1B, TAF1C, TANC1, TANGO6, TASOR, TBC1D10A, TBC1D12, TBC1D23, TCEANC, TCEANC2, TCERG1, TCF25, TCF7L2, TCP11L1, TCTN2, TENM3, TES, TEX11, TEX264, TEX9, TFAM, TFDP1, THAP6, THYN1, TJP2, TLN2, TMEM121, TMEM132A, TMEM184A, TMEM50B, TMEM63C, TMEM92, TMIE, TMPO, TMPRSS11F, TNFAIP6, TNRC18, TNS1, TOP3A, TOP3B, TOR1B, TPMT, TPST1, TRA2A, TRAF3IP2, TRAPPC3L, TRIM13, TRMT10C, TRPC3, TSC22D2, TSHZ3, TSLIG3C, TSLP, TTC21A, TTC28, TTC3, TTK, TTN, TUT7, TVP23A, TXLNB, TXNRD2, UBASH3B, UBE2E3, UBE2Q1, UBE3B, UBN2, UCHL5, UGCG, UGGT1, UGGT2, UNC79, UPF3A, UPF3B, UROD, UROS, USF3, USO1, USP1, USP10, USP35, USP40, USP48, UVRAG, VCAN, VCP, VCPIP1, VEPH1, VEZT, VIRMA, VPS13B, VPS13C, VPS52, VRK2, VTI1A, VWA3B, VWCE, WASF3, WBP1L, WDPCP, WDR1, WDR87, WDTC1, WHR1, WNK1, WNT1, WNT16, WRAP73, XPA, XPOT, ZBTB20, ZBTB21, ZBTB35, ZBTB4, ZC3H12B, ZC3H18, ZDHHC21, ZFHX4, ZFP28, ZFP37, ZFP57, ZFP69B, ZFYVE21, ZKSCAN4, ZMIZ2, ZMPSTE24, ZMYM5, ZMYND8, ZNF106, ZNF135, ZNF230, ZNF236, ZNF292, ZNF30, ZNF346, ZNF384, ZNF418, ZNF420, ZNF462, ZNF469, ZNF483, ZNF513, ZNF518A, ZNF524, ZNF570, ZNF585A, ZNF618, ZNF628, ZNF66, ZNF681, ZNF704, ZNF705A, ZNF714, ZNF782, ZNF808, ZNF831, ZNF90, ZNHIT1
Column: supp_mdw060_mdw060supp_table2.xlsx-Biopsy_SVs_-_Genome-ensid
Caption: Supplementary Data

Genes (395): ACVR2A, ADAM10, ADAMTSL4, ADCK5, ADD3, AKAP9, ALDH18A1, ALKBH3, ANO1, AP3B1, APC, APOBEC3C, APOBEC3D, ARAF, ARFGAP3, ARHGAP22, ARHGAP23, ARHGEF39, ARID1A, ARID1B, ARVCF, ASH1L, ASTE1, ASXL1, ATL3, ATOSB, ATP2C1, ATP5PB, AUP1, B3GALT6, B4GALNT4, BAX, BCAN, BICRAL, BKGD, BMPR2, BPTF, BRI3BP, BRWD1, BTRC, BZW1, C12orf43, C1RL, C2orf15, C6orf89, C9orf85, CA9, CAMKK2, CASKIN2, CBX5, CCAR2, CCDC127, CCDC9, CD58, CDC20, CDK9, CDPF1, CEP164, CEP57, CERS6, CHD2, CHD7, CHD8, CHPT1, CIC, CIRBP, CNOT1, CNOT2, CNPY3, COIL, CPEB2, CRAMP1, CRTC1, CSKMT, CSNK1A1, CSNK1G1, CSNK2A2, CTSA, CXorf38, CYB5R2, DAB2IP, DAZAP1, DCAF1, DDI2, DDX60L, DENND4C, DHRS9, DHX32, DHX34, DHX36, DIAPH1, DIDO1, DMBT1, DNM1, DSTN, DTX4, DUSP8, DYNC2I2, EBPL, EEF1D, EIF2A, EIF2AK2, EIF3J, EIF4E, ELK3, ELOA, ENGASE, EP400, EPHA2, EPN1, EPN2, ERLIN1, EWSR1, EXOSC10, FAM184B, FAM193A, FBRSL1, FBXL3, FBXO46, FIGNL1, FOXD2, FOXP1, GATA6, GATAD2A, GFM2, GGA3, GLYCTK, GLYR1, GNAQ, GNPTAB, GOLGA2, GPHRA, GRTP1, GTPBP8, HDAC2, HEXB, HID1, HMG20B, HMGXB4, HMMR, HNRNPR, HOMEZ, HPS1, HSF4, HYAL3, ICA1, ICAM3, IFNAR2, IFNGR1, IGF2R, IL17RB, IMMP1L, ING2, INO80E, INPPL1, INTS1, INTS11, IQSEC2, IRF5, IRS2, IRX3, JAK1, JUND, KANSL1, KDM6B, KIF18A, KLHL36, KLHL9, KLRK1, KRI1, LARP7, LDLRAP1, LIX1L, LMAN1, LRIG3, LRRC23, LRWD1, LSM11, LUC7L3, MAML3, MAP7D1, MAPK10, MARCHF8, MARCHF9, MARCKS, MBD6, MBP, MCF2L, MCM4, METTL14, MIA2, MICOS13, MIDEAS, MIS18BP1, MLLT10, MNMIP1, MNS1, MPZL3, MRE11, MTA2, MTCL2, MTMR3, MYO6, NBN, NCAPD3, NCK2, NCOA5, NCOR2, NDUFA12, NDUFC2, NDUFS1, NEK8, NEURL1B, NFATC2IP, NFE2L3, NHLRC2, NIBAN2, NLRC5, NOP58, NOTCH1, NPC1, NPRL2, NR4A1, NR4A3, NRDC, NUDT7, NUP153, NUP188, OGA, OVGP1, PABPC4, PANK3, PARN, PASK, PCSK7, PCYT1A, PDS5B, PFDN5, PHACTR4, PHF2, PHRF1, PIGB, PIGF, PIK3R1, PIK3R2, PILRB, PLAAT4, PLOD3, PMEPA1, PNPLA7, PNPLA8, POC1B, POLG, POU6F1, PPIG, PPM1L, PPP1R12C, PPP6R1, PRDM2, PRICKLE4, PRKAG2, PRKCSH, PRMT1, PRRC2C, PRRG1, PTPN1, PTPRJ, R3HDM2, RAB11B, RAD50, RAI1, RAX2, RBM25, RBM26, RBM28, RBM45, RBMX, RC3H2, RFC3, RHOQ, RMP64, RNF145, RNF149, RPL22, RPL37, RPL7L1, RPRD2, RPS6KA1, RRP12, RRP8, RSF1, RSRP1, RTN3, SACK1A, SAFB2, SAMM50, SCAF4, SCRN2, SEC31A, SENP1, SERP1, SESN2, SETD2, SF3B3, SFPQ, SH3RF1, SINHCAF, SLC12A4, SLC16A13, SLC25A37, SLC25A51, SLC26A6, SLC26A9, SLC27A3, SLC2A11, SLC35F5, SLC3A2, SLC60A2, SLC71A1, SMAP1, SPATA2L, SPRY2, SRCAP, SRGAP3, SRP14, STAMBPL1, SVIL, SYNJ2, TAF15, TAF1C, TANC1, TBC1D12, TBC1D23, TCERG1, TCF25, TCF7L2, TCP11L1, TEX9, TFAM, TFDP1, THYN1, TMBIM4, TMEM132A, TMEM184A, TMEM92, TNRC18, TOR1B, TRAF3IP2, TRIM59, TRMT10C, TSC22D2, TSGA10, TSLIG3C, TTK, TTN, TUT7, UBE2O, UCHL5, UGCG, UPF3A, USP1, USP10, VCP, VEZT, VIRMA, VPS37B, VRK2, WBP1L, WDR4, WNK1, WRAP53, XPOT, XYLT2, YY1, ZBTB21, ZBTB4, ZDHHC8, ZFHX3, ZFP69B, ZKSCAN4, ZMIZ2, ZMPSTE24, ZMYM5, ZMYND8, ZNF223, ZNF236, ZNF283, ZNF292, ZNF30, ZNF384, ZNF462, ZNF513, ZNF524, ZNF628, ZNF714
Column: supp_mdw060_mdw060supp_table2.xlsx-Biopsy_SVs_-_Transcriptome-hugo
Caption: Supplementary Data

Genes (404): ABCF1, ACVR2A, ADAM10, ADAMTSL4, ADCK5, ADD3, AKAP9, ALDH18A1, ALKBH3, ANO1, AP3B1, APC, APOBEC3C, APOBEC3D, ARAF, ARFGAP3, ARHGAP22, ARHGEF39, ARID1A, ARID1B, ARVCF, ASH1L, ASTE1, ASXL1, ATL3, ATOSB, ATP2C1, ATP5PB, AUP1, B3GALT6, B4GALNT4, BAG6, BAX, BCAN, BICRAL, BKGD, BMPR2, BPTF, BRI3BP, BRWD1, BTRC, BZW1, C12orf43, C1RL, C6orf89, C9orf85, CA9, CAMKK2, CASKIN2, CBX5, CCAR2, CCDC127, CCDC9, CD58, CDC20, CDK9, CDPF1, CEP164, CEP57, CERS6, CHD2, CHD7, CHD8, CHPT1, CIC, CIRBP, CNOT1, CNOT2, CNPY3, COIL, CPEB2, CRAMP1, CRTC1, CSKMT, CSNK1A1, CSNK1G1, CSNK2A2, CTSA, CXorf38, CYB5R2, DAB2IP, DAZAP1, DCAF1, DDI2, DDX60L, DENND4C, DHRS9, DHX32, DHX34, DHX36, DIAPH1, DIDO1, DMBT1, DNM1, DSTN, DTX4, DUSP8, DYNC2I2, EBPL, EEF1D, EIF2A, EIF2AK2, EIF3J, EIF4E, ELK3, ELOA, ENGASE, EP400, EPHA2, EPN1, EPN2, ERLIN1, EWSR1, EXOSC10, FAM184B, FAM193A, FBRSL1, FBXL3, FBXO46, FIGNL1, FOXD2, FOXP1, GATA6, GATAD2A, GFM2, GGA3, GLYCTK, GLYR1, GNAQ, GNPTAB, GOLGA2, GPHRA, GRTP1, GTPBP8, HDAC2, HEXB, HID1, HMG20B, HMGXB4, HMMR, HNRNPR, HPS1, HSF4, HYAL3, ICA1, ICAM3, IFNAR2, IFNAR2-IL10RB, IFNGR1, IGF2R, IL17RB, IMMP1L, ING2, INO80E, INPPL1, INTS1, INTS11, IQSEC2, IRF5, IRS2, IRX3, JAK1, JUND, KANSL1, KDM6B, KIF18A, KLHL36, KLHL9, KLRK1, KMT2D, KRI1, LARP7, LBHD1, LDLRAP1, LMAN1, LRIG3, LRP1, LRRC23, LRWD1, LSM11, LUC7L3, MAML3, MAP7D1, MAPK10, MARCHF8, MARCHF9, MBD6, MBP, MCF2L, MCM4, METTL14, MIA2, MICOS13, MIDEAS, MIS18BP1, MLLT10, MNMIP1, MNS1, MPZL3, MRE11, MTA2, MTCL2, MTMR3, MYO6, NAA80, NBN, NCAPD3, NCK2, NCOA5, NCOR2, NDUFA12, NDUFC2, NDUFS1, NEK8, NELFE, NEURL1B, NFATC2IP, NFE2L3, NHLRC2, NIBAN2, NLRC5, NOP58, NOTCH1, NPC1, NPRL2, NR4A1, NR4A3, NRDC, NUDT7, NUP153, NUP188, OGA, OVGP1, PABPC4, PANK3, PARN, PASK, PBX2, PCSK7, PCYT1A, PDS5B, PFDN5, PHACTR4, PHF2, PHRF1, PIGB, PIGF, PIK3R1, PIK3R2, PILRB, PLAAT4, PLOD3, PMEPA1, PNPLA7, PNPLA8, POC1B, POLG, POU6F1, PPIG, PPM1L, PPP1R12C, PPP6R1, PRDM2, PRKAG2, PRKCSH, PRMT1, PRRC2C, PRRG1, PTPN1, PTPRJ, R3HDM2, RAB11B, RAD50, RAI1, RAX2, RBM25, RBM26, RBM28, RBM45, RBMX, RC3H2, RFC3, RHOQ, RING1, RMP64, RNF145, RNF149, RPL22, RPL37, RPL7L1, RPRD2, RPS6KA1, RRP12, RRP8, RSF1, RSRP1, RTN3, SACK1A, SAFB2, SAMM50, SARS1, SCAF4, SCRN2, SEC31A, SENP1, SEPTIN2, SERP1, SESN2, SETD2, SF3B3, SFPQ, SH3RF1, SINHCAF, SLC12A4, SLC16A13, SLC25A37, SLC25A51, SLC26A6, SLC26A9, SLC27A3, SLC2A11, SLC35F5, SLC3A2, SLC51A, SLC60A2, SLC71A1, SMAP1, SPATA2L, SPRY2, SRCAP, SRGAP3, SRP14, STAMBPL1, SVIL, SYNJ2, TAF1C, TAF1D, TANC1, TBC1D12, TBC1D23, TCERG1, TCF25, TCF7L2, TCP11L1, TEX9, TFAM, TFDP1, THYN1, TMBIM4, TMEM132A, TMEM184A, TMEM92, TNRC18, TOR1B, TRAF3IP2, TRIM59, TRMT10C, TSC22D2, TSGA10, TSLIG3C, TTC3, TTK, TTN, TUT7, UBE2O, UCHL5, UGCG, UPF3A, USP1, USP10, VCP, VEZT, VIRMA, VPS37B, VRK2, WBP1L, WDR4, WHR1, WNK1, WRAP53, XPOT, XYLT2, YY1, ZBTB21, ZBTB4, ZDHHC8, ZFHX3, ZFP69B, ZKSCAN4, ZMIZ2, ZMPSTE24, ZMYM5, ZMYND8, ZNF223, ZNF230, ZNF236, ZNF292, ZNF30, ZNF384, ZNF462, ZNF513, ZNF524, ZNF628, ZNF714
Column: supp_mdw060_mdw060supp_table2.xlsx-Biopsy_SVs_-_Transcriptome-ensid
Caption: Supplementary Data

Paper: PMC4843189 (part 2 of 2)
